Source: Rummagene, which extracts columns of genes from supplementary tables. Genes are given as human symbols even where the study used another organism, and not in the table's order.

Genes (5): TTC39A, ELK3, TP53, CELA2B, ABCB8
Column: 41467_2022_Article_30248.nxml--TCGA_LGG
Caption: same as those used for the CNS and ALL cohorts. After removing related samples, **3**  The top candidate genes from the TCGA GBM cohort and statistical evidence from the TCGA LGG cohort and the PCGP HGG cohortGenesTTC39ATP53ELK3ABCB8CELA2B

Paper: PMC9095601
